Paper: PMC10164546
Source: Rummagene, which extracts columns of genes from supplementary tables. Genes are given as human symbols even where the study used another organism, and not in the table's order.

Column: giad031.nxml--ID
Caption: that we can assess for provenance comparison. This verification was based on the following **5**  Comparisons of execution and verification results. The definition of each execution is defined in Table 4. Five use cases are assigned according to the combination of executions. In the fifth column and below are the number of files for each reproducibility scale defined in Table 2: level 3 is “Fully Reproduced,” level 2 is “Acceptable Difference,” level 1 is “Unacceptable Difference,” and level 0 is “Not Reproduced.”C1C2C3C4C5C6C7C8C9
Genes (7): C9, C5, C3, C2, C6, C7, C4A
